Paper: PMC9114376
Gene lists read by software from the paper's tables and supplementary files (Rummagene). Names were converted to human gene symbols, whatever the organism studied; row order is not kept.

Column: 41419_2022_4922_MOESM1_ESM.docx-3-Gene_symbol
Caption: days later. The RNA sequences above and lentiviral vectors are presented in Supplementary Table **S1**  Supplementary Tables
Genes (9): ATF4 E2F1 HIF1A NBR1 OPTN TAX1BP1 TBC1D17 TFE3 USP8
